Paper: PMC7547618
Source: Rummagene, which extracts columns of genes from supplementary tables. Genes are given as human symbols even where the study used another organism, and not in the table's order.

Column: peerj-08-10126-s007.docx-0-Gene_symbol
Caption: Hub genes’ function  Click here for additional data file
Genes (24): AURKB CCNA2 CCNB2 CDCA5 CDCA8 CDKN3 CDT1 CENPA CENPM CKS1B FOXM1 GINS2 HMMR KIF20A MAD2L1 MCM10 MCM4 MELK NCAPG OIP5 PKMYT1 SACK1D TPX2 UBE2C

Column: peerj-08-10126-s001.tsv--node1
Caption: STRING  Click here for additional data file
Genes (71): ATAD2 AURKB BAMBI BIRC5 BTK CBX3 CCNA2 CCNB2 CD1A CD52 CD55 CD83 CDC45 CDCA3 CDCA4 CDCA5 CDCA8 CDK1 CDKN1A CDKN3 CDT1 CENPA CENPF CENPN CFI CKS1B CKS2 CLDN23 E2F2 FCER1A FOLR1 FOXM1 GINS2 H2AX HLA-DQB1 HMGA1 HMMR ITGB2 JAML KIF20A KLF2 LTB MAD2L1 MCM10 MCM4 MELK MLPH MS4A6A MTHFD2 NCAPG OAS1 OIP5 PHGDH PKMYT1 PLA2G4C PRC1 PROS1 PSAT1 RAD21 RANBP1 RMI2 SACK1D SDC1 SKP2 SQLE STMN1 TK1 TPX2 UBE2C UHRF1 ZRSR2

Column: peerj-08-10126-s001.tsv--node2
Caption: STRING  Click here for additional data file
Genes (71): ALOX5 ATAD2 AURKB BIRC5 C1orf162 C7 CBX3 CCL22 CCNA2 CCNB2 CD1A CD52 CD55 CD69 CDC45 CDCA3 CDCA4 CDCA5 CDCA8 CDK1 CDKN1A CDKN3 CDT1 CENPA CENPF CENPM CENPN CFD CKS1B CKS2 CYP27A1 E2F2 ESAM EVI2B FCER1A FOLR1 FOXM1 GGH GINS2 H2AX HDC HLA-DQB1 HMMR ITGB2 JAML KIF20A KLF2 LGALS7B MAD2L1 MCEMP1 MCM10 MCM4 MELK NCAPG OIP5 PHGDH PKMYT1 PRC1 PSAT1 RAB17 RAD21 RANBP1 RMI2 RPL10A SKP2 SQLE TK1 TNFRSF10B TPX2 UBE2C XPOT

Column: peerj-08-10126-s002.csv--name; peerj-08-10126-s002.csv--shared_name
Caption: STRING data  Click here for additional data file
Genes (89): ALOX5 ATAD2 AURKB BAMBI BIRC5 BTK C1orf162 C7 CBX3 CCL22 CCNA2 CCNB2 CD1A CD52 CD55 CD69 CD83 CDC45 CDCA3 CDCA4 CDCA5 CDCA8 CDK1 CDKN1A CDKN3 CDT1 CENPA CENPF CENPM CENPN CFD CFI CKS1B CKS2 CLDN23 CYP27A1 E2F2 ESAM EVI2B FCER1A FOLR1 FOXM1 GGH GINS2 H2AX HDC HLA-DQB1 HMGA1 HMMR ITGB2 JAML KIF20A KLF2 LGALS7B LTB MAD2L1 MCEMP1 MCM10 MCM4 MELK MLPH MS4A6A MTHFD2 NCAPG OAS1 OIP5 PHGDH PKMYT1 PLA2G4C PRC1 PROS1 PSAT1 RAB17 RAD21 RANBP1 RMI2 RPL10A SACK1D SDC1 SKP2 SQLE STMN1 TK1 TNFRSF10B TPX2 UBE2C UHRF1 XPOT ZRSR2
